Paper: PMC10765903
Gene lists read by software from the paper's tables and supplementary files (Rummagene). Names were converted to human gene symbols, whatever the organism studied; row order is not kept.

Column: 11658_2023_525_MOESM7_ESM.xlsx-Sheet1-Unnamed_22
Caption: and MYH1G-AS interference CPMs (P < 0.05; |FC| > 1.5) (Fig. 4B; Additional file **7**)  Additional file 7: Table S8. Differential expression analysis of genes between control group and MYH1G-AS interference in CPMs
Genes (151): OSTN POPDC3 CDH19 PKD1L2 COL21A1 LHFPL4 IFI6 OASL SMAD4 RHOV SEMA5B SLC13A1 WSCD1 HKDC1 OPN3 NEU2 MYOD1 CDHR4 H3C10 ITGA2B CTU1 C21orf140 FAM162B OMD SHISA3 OPCML LEF1 SDR42E2 CFAP90 RSAD2 TC2N STXBP5L DNAH5 GABRA1 GAS2L2 FGFR4 PVALB KLF8 PPP2R2C SCX SLC8A1 AICDA CHST9 GRM7 KL DACH2 ELOVL7 SOX30 BBOF1 NRXN1 TFAP2C PKHD1 MEF2B ADGRD2 IL11 TEX14 CHMP4C ESRP1 EGR1 GNG4 GPR37 TMEM200C TSPOAP1 CRB1 MMP28 ABRA RCCD1 BMP7 PRPS2 GDF10 SUSD3 RORC ST6GAL2 RLN3 DDX4 TNFRSF4 SRD5A2 FSHR ITGB1BP2 CD86 MICAL1 BMPR1B ADD2 OSGIN1 DMRT2 TAS1R3 LTBP2 ADORA3 ENDOV ADAM11 MYF5 VIT ITGB4 MYF6 PACRG PENK MGAT4C SLA2 GDPD4 TULP1 LBH KCNG3 KCNE1 TMEFF1 TRPA1 TMPRSS2 SLC2A4RG RBM24 DPP10 TRIM54 SOX10 CA8 PAX7 NSG1 ANKK1 GUCA1C TXLNB CLDN7 IFIT5 ACVR1C SH2D4B MSTN ACVR2B ZNF536 HSF4 IGDCC4 CACNA1B DSG2 CASS4 ELAVL2 KIF6 LAPTM4B SHOC1 CACNA2D4 CHRNA1 IL6 DBX1 FREM2 SERINC4 SLC9A3 RYR3 GPR39 SNCA TTC24 DSC1 ARMC5 CNR1 SLC30A2 HSF5 PPP1R9A MEGF10

Column: 11658_2023_525_MOESM6_ESM.xlsx-Sheet1-Unnamed_59
Caption: kb upstream of TSS, were classified as open chromatin-associated lncRNAs (Fig. 1J; Additional file **6**)  Additional file 6: Table S7. List of open chromatin-associated lncRNAs
Genes (28): SERINC2 KLHL29 HMG20A ROR1 DPY19L4 SMPX HS3ST5 TSC22D2 RFLNA SMARCD3 CALM2 BCL6 R3HDM2 PITX3 GPD2 FBXW11 TTC7A MIB1 KLHL34 FAM78B FRMD5 CERS6 FZD2 USP2 EXOC3L1 SIM2 SLC38A3 ST8SIA6

Column: 11658_2023_525_MOESM3_ESM.xlsx-Sheet1-Unnamed_22
Caption: and 262 DE lncRNAs were identified between PEM and SOL (Fig. 1C–F; Additional file **3**)  Additional file 3: Table S4. Differential expression analysis of genes between pectoralis major and soleus in 7-week-old Xinghua chicken
Genes (2164): P3H2 PXYLP1 PRKAR2B GRID2 F2RL2 TMEM255B STMN3 BBOX1 ATG9A TMOD2 SYT1 HSPA2 ADGRG5 VIT TES FOXD3 CHAD CNTNAP5 FRMD3 SELP TCN2 ANXA7 SLC6A8 ZFHX3 SLC35B2 NET1 EXOC6B CANX SMAD7 ADRA1D GGT5 SLC61A1 FEZ1 GPR50 MMRN2 CD44 HSF2BP AMY2A TMEM38B TMEM163 ID3 AMIGO2 KCNK3 MRPL4 OXCT1 PPARGC1A GNAI2 CDH12 TNNI3K MYL3 INO80B ALDH1A1 CPZ EXT1 ACTG2 RBIS HTR3A MPP3 IGLL1 LRRC8A RPS28 SDC3 VAT1 SPSB4 JPH3 YPEL2 STOM OTUD1 COX5A F10 VSIG10L RGL1 SH2D4A HUNK MYH7 LVRN ESRRB GABRP MAP3K8 GPAM BRD7 ASAP2 GRTP1 PRG4 SLC35F1 AGRN NIBAN2 MAP1LC3B ATXN7L2 PDE1C WFIKKN1 ANKRD9 MYL9 USP36 B3GNT2 RARB CFAP70 RMND5A VOPP1 PREX1 SNRNP48 TIMP2 AIFM2 CCDC88A FXYD6 ADAM10 CORO1C PSTK HOPX LFNG SH3PXD2B SLN TNNI1 CIMIP5 NEDD9 OLFM3 PLVAP MOSPD1 NMUR1 CPXM2 LRRTM4 C1QTNF8 PLIN1 ENPP2 ANKRD13B ELK3 ABR RALGAPA2 LPL PYGB ARHGDIB KBTBD11 CNP COL19A1 KLHL27 EIF2S2 ASB11 CD1B PPOX SPATS2L LRRC3B KY SINHCAF SCAP CAMK2N2 NTNG2 CASKIN1 ADCY2 ME3 CD72 SLC60A2 ADGRV1 FAM107B CRISPLD1 TPH1 LDLRAD4 ACADM TAF8 RAPGEF2 MPZ RAPGEF6 GPR68 RFLNB LRTM2 TTC9 ZZEF1 FREM3 ITM2B ABCC5 LUZP1 NEXN OCSTAMP FES SLC22A3 ATP2B2 CNOT12 SLC41A3 EN2 ADAMTS15 SLC23A2 PFKFB3 TNC SHC2 ZNF503 C1QTNF5 GRM7 CDH2 MAK HPDL CSRP1 CD36 C4A SH2D3C PDE8A SYT6 ST6GALNAC2 CCN4 S100B EFCAB5 LRRC75A SV2B SPI1 PRICKLE2 NCS1 ZBTB45 TNNT3 MTPN ABCG4 ABHD6 BLCAP FAM180A GCLC COL22A1 TOM1L1 KEAP1 MYOD1 KIAA1671 EDIL3 DGKG CDKN2C ASB16 SOX10 MAPKBP1 NOTCH1 ATPAF2 PKD2 CCN5 SLC12A4 ABCF2 ALOX5AP NPRL2 MAT1A DNAJB2 SYCN FRAS1 SLC26A5 PLXNA4 CYP26B1 NFKBIE BZW2 MAVS GCSH MMEL1 CADM2 UBAC2 LBH ACOT8 USH2A WLS HOXB9 HIPK2 SH3BGRL MFAP2 DCHS1 RASD2 PAK5 LRRC32 CDC42BPB PDLIM5 GPI IP6K3 MAST2 ARID5B HAPLN2 NTNG1 SIPA1L2 ABLIM1 GORAB PTPN13 DUOX2 STK17A RTKN2 COL24A1 SLC38A3 PSCA NR6A1 APOD MLPH SREBF2 ASB2 TBC1D1 CREB5 CKAP4 HSPA12A SCUBE3 ARHGAP23 AGPAT4 ADGRF4 PRKX MMP27 HTR2C ZFYVE28 CPB1 PTPRA TENT4A DPF3 PJVK MTMR14 TMEFF2 CARNMT1 ATP10A COL13A1 PNMT HADHB GAB2 ASB15 ADAM22 ABCB5 NUAK2 OLFML2B UNC80 SCYL3 RELN TCF24 MYOF GDPD5 NNT GRIK1 CCND1 RCN2 ACOT13 SYNGR3 SFXN5 GPRC5B SESN2 KIAA1755 DHH ETNPPL XKRX CHRNA9 MYH9 STARD10 AK5 COL11A1 PM20D2 ZNF704 CD55 KCNK15 ACSS1 TINAGL1 KLHL5 KLF3 CDC42EP4 REM1 UBE2K TARBP2 SWAP70 LGI2 MAP2 KLF7 GULP1 ADAM33 ROBO2 VTCN1 PIK3R6 GJD4 THBS4 AGL NEBL TRARG1 MYBPH SYBU DGKH CHSY3 MPZL2 ACOT11 RAB36 ABRA C1orf226 TWF1 ANTXRL SORCS1 DUSP14 CASP8 ID1 AKAP13 PCDH1 ACTC1 FASN RASGRF2 PCSK6 ARHGEF9 B3GNT4 HPD LIMS2 GRAMD2B GAS2L3 ZNF365 EZH2 ADAP1 DYNLT5 CXCL14 SYNPR LRRC73 RBP1 ASB12 HTR1B MAPK9 LY6E BRICD5 TAGAP APOLD1 CIRBP MMP17 KCNC2 TSPAN4 NRBP1 LSP1 PLSCR1 CDKN2A GJB6 FUT7 PI16 GNAI1 PSMD11 SPPL2A SOX9 IL18 ADGRG3 HEYL CBFB LSMEM2 RPS27L KCND2 PLK3 EOGT OSTN TSLIG3A TXNDC5 NT5DC3 DNAJB9 RNF14 DOK5 FNIP2 GIPC2 NOS1 KLHL6 PMEPA1 ILDR2 SEMA3G HOXC6 CHL1 ZDHHC8 DDC FAM174B SLC25A13 SH3GLB2 PLA2R1 MAFA INA SHISAL2A TMEM119 APP PSMD4 SKAP2 DLL4 CMTM8 ESR1 CCDC50 PXDN CNN1 ROM1 PHLDA1 RHPN1 ENAH NGEF PRICKLE1 CACNB4 GMFB WTIP CD40 SOX5 PTGS2 MYOZ3 ZNF628 SDC1 SMC4 CNN2 UBAC1 ACVRL1 ELFN2 LDHB EPHA5 CLRN1 NRP2 DLEC1 ERBIN LIPG REXO2 PRKD3 DSCC1 CD2AP ACE CFL2 ORAI2 MASP1 CLSTN3 MYBPC3 BTG2 SRPX2 CNOT9 SNAI2 RRAD ALAS1 COL8A1 CAMTA1 KRT7 TLK2 LZTS1 TGFB2 TTC29 SGK3 MGST1 ARHGEF26 ADPRHL1 ATP9A XPO4 ZIC1 DBX2 ZDHHC20 C14orf180 LMX1A ZYX DHRS7 KANK4 MID1IP1 KLHDC8B SMPX ACACA KCNAB1 ACSBG1 DAPK3 TTL NRTN CDH19 BCHE MTRF1L TTC39C ACAP3 PLD1 SCD5 FLI1 ABCB11 SS18L1 STK32A GRHPR HOXC11 PPP1CB SH3BP4 THBS1 JPH1 HSPB3 ELMO3 WDR76 WT1 NEU2 SLC30A1 PLCXD3 DMXL2 KIF26B LRRC2 CD244 GLO1 ST3GAL4 CASP6 SYK CACNA1G RHCE GPD2 CDH8 GOLM1 UQCRQ SLCO4A1 TPPP3 FLRT3 NELL1 GJB1 FLNB DNAAF6 CD151 UBASH3B CPED1 USP53 R3HDML SNRK P2RY14 LTBP1 MATN4 CLCF1 SIRT3 CFAP44 TGFBI TIAM1 ARHGAP31 MUSK RNF128 EXOC3L1 OSBPL3 GAS2 TDRKH NHSL1 PSMD13 DNAJB5 COL2A1 LDLRAD3 RAPH1 REEP3 CACNG1 LRP1B TSHZ2 ACTB DRC3 ARL4C MTMR4 MAP3K15 DGKD S100A16 RAD9A LRP11 TNK2 NR2F1 IQGAP3 FNDC1 WSCD2 SYNJ2 MAOB SLIT3 ZMYM2 DUSP8 TOR4A FARS2 SLC46A2 NRAP NR2F2 MORN3 RNF19B PKNOX2 JADE3 HDAC7 LRRC8C SOX13 PAQR7 ASPN GPER1 NRG3 PGM2L1 PPARG SDC2 PRKAR1B RTN4RL1 ERG GPR137B TBXA2R KLF4 MDH1 TICAM1 ACOT4 KLHDC2 GUCA2A MDGA1 GMNC NPPA TMEM52 CTNND1 NHSL3 TMEM150C PSMC3 CAP1 INPP5F GABRA5 IL34 MAPK10 IL13RA2 CLEC3B IRS2 SPRY1 TSPO ARHGAP32 LAMA5 CAMK2A KANK1 PRDM4 CBS MMP11 CAPG ETS1 YWHAQ MYL12A HIC1 STK4 MGARP CARNS1 AKT3 CNNM2 CNGA3 PRF1 ME1 CA5A CENPH KITLG CHST13 ADORA1 PTPRZ1 NMNAT3 LRRC70 GALNT12 UPRT CAVIN4 PTP4A1 TBX5 UBXN2B PSTPIP1 MYO16 VAMP2 F8 PIK3R3 MOCS1 ASAP1 GPR183 TLN1 B4GALNT4 ENTPD1 PCSK1 ARC KCNK10 CCM2L ARAP3 HEXIM1 CCDC85A FABP6 PFKM GPR160 OSGIN1 PDGFB CRELD1 BBS10 PAX5 ECE1 MYPN NRP1 CDC14B GRHL2 VPS37A OTULINL PIM3 ENDOD1 SLC35G1 LRRC56 GK UNC5B DAPK2 FAM185A DENND2B GATA2 PLS1 BOK GPC1 PAQR8 MB GCGR KLHL34 ABCA9 GSTK1 SVIL DLGAP3 ATP8B4 PKM PHKA1 PTPRK SUOX MYF6 FRMD5 RASSF6 KCNK12 TMEM108 WWP1 HS3ST2 IGSF3 MDGA2 RGS4 DOCK5 DUSP10 UQCC3 MAMLD1 MSTO1 OBSCN CMTM6 LPCAT1 HLX ATP11A PLEKHM2 NHERF2 INHBA CFLAR PLXNC1 BORCS6 NHS UCHL1 UBE2F CD109 DCAF8 ITGA8 ITGAV ITM2C GANC PELI1 TMOD4 TMEM200A SLC8A1 ISYNA1 LYN PRUNE2 TBX2 EDNRA CDS2 NPY2R TIE1 ADORA2B IQUB ATP1B1 SMTNL1 TRNAU1AP NOX4 MLLT11 APBA1 PKD2L2 SRGAP2 IMPA2 ABCC8 ATP2B1 PHYKPL HTATSF1 PDE5A TPMT WDR1 VSNL1 PLIN5 TSKU ARNT2 GTSF1 GFPT1 MBP TBC1D30 BOLL SLC16A9 EPS8L2 PCDH19 NINJ1 LIMS1 COL23A1 ISLR SKI TBC1D23 HSPB2 SAG EIF1B FAS MYH11 DNAJA4 ARF3 RGS8 LRRC30 EGFL7 TRPS1 ATP2A3 AURKAIP1 DLK2 CYP1A1 VPS72 LPAR4 PCYT1B ESCO2 FZD6 CRYBA1 AGTR1 ENTPD7 ALDH3A2 GNAI3 UBE2G1 KCNJ8 ATXN2 PSMB4 SCX GRIA4 GADD45G PLA2G15 ZFP36L1 ARHGEF17 CNKSR3 GALNT11 CLIC3 TBX15 PHKA2 TNS2 CCDC141 DOCK11 ATP2A2 GJA5 MGAT4C GABRR1 ENG SERPINC1 TMEM26 TP73 JAML GPAT3 MEOX2 SH3YL1 CHRNG THRSP HES4 AGAP1 GABBR2 PLEKHA8 ABLIM2 AGXT2 ATP5MC1 FZD5 HTR1E CTDSP1 GJC2 GRIN2B ATF3 MYLK4 LMCD1 HRAS SLC8A3 LANCL2 PRR5L PATL2 TENM1 PGK1 APOBEC2 AGTPBP1 RASD1 GALNT5 STBD1 PTMS NEK6 ABHD2 TPPP GJC1 PARP8 IFFO2 PLAU TDRP TNFSF15 RYR2 GDF3 GPAT4 DQX1 CYTIP GAMT ARHGAP1 IL16 GABRA4 SLC2A1 YJEFN3 CSF1R HAVCR1 PDRG1 ZNF469 FGL2 CEMIP PALM NKX6-3 ARHGAP6 TAGLN EN1 SYT11 DPYSL2 HSPB7 CMKLR1 B3GNT5 MYO1C P2RY10 CYP26A1 MYOZ2 CCDC25 OPRM1 RXRA MTUS1 PITPNM1 PAMR1 SLC24A3 WFDC1 KCNB2 BMP7 RNF24 KCNJ5 CHRNB2 RAB11FIP4 PDE3A VANGL2 SDHAF3 ECI1 LIPT2 GJB2 ARFGEF3 ANO8 ACSM5 FSD1L B3GALT2 PDLIM4 SH3TC2 PDLIM7 HABP4 SGSM1 LATS2 KCNH2 UBE2Q2 GRK5 TRIM7 FGF8 MMP10 ARPC1B MYOT FNDC3B NOB1 GADD45B NODAL BPGM ZNF385D PDPN MPPED2 ESCO1 SLC16A2 KIF1B DYNC1H1 FLT4 KIFC3 TBX3 ADCY5 GRIN2A ATL1 FAM162B TXNL1 FOXK2 LTBP2 PODXL SLC7A2 ARHGAP28 ANGPTL7 MAMDC2 EIF4EBP1 ARSJ PLA2G4B DACT2 SNTB1 FMO3 PTPRB CXCL12 IL33R CEP104 FAXDC2 TGFBR2 OXTR FUBP1 AFF2 KLF2 GNLY FHL1 UCP3 FUT8 HYAL2 CNOT6 ADCK2 SEMA3F SERINC4 COQ5 PINLYP DNAI3 SERPINE2 NDUFA5 ZNF608 P3H4 SMTN RAB31 TMTC1 CD200 TECRL CBFA2T2 IDH2 RPL3 PTPRM PRKCB OCLN TMEM59L PC DGAT2 KLHL40 ZFHX4 SLC16A1 RBM8A FAM13B GPT2 ADGRF5 AGMAT TTLL4 EMP2 AFG1L TMC1 FREM2 PHLDA2 LGALS1 ETV4 NUDT1 NPNT CSMD1 PLOD2 SH3BGR TMEM208 SEMA5A IQSEC3 PHKB CTSK EPHA8 SNTB2 AQP11 EPB41L1 COLEC12 ACHE TPP2 PHOSPHO1 FCHSD1 TFEB PLEKHG3 NDST1 SLCO5A1 SLC25A33 TNMD GUCY1A2 CYBRD1 LRRC4C BTD HEY1 SPATA7 RCAN2 IL2RA CCN1 ACSS2 ACBD5 GPRC6A INHBB LBX1 ABHD12B F2R HSPH1 PIK3CD NT5C2 NINJ2 TGFBR3 TMCC2 HOXC10 DUSP5 LBX2 ZC3H12C TPM1 HEPACAM TMEM229B SLIT1 NKD1 UNC79 CHST3 RASSF2 FABP4 THSD1 ESRRG TMEM183A PLCL1 CAST CRMP1 RPL3L MAB21L2 OAF ITPRIP B4GALT1 DPP7 AKAP6 SLC35D4 CNRIP1 SLC6A6 DNAJC1 PGM5 EPHX2 MYO1E TUBB6 CPLX2 VAV2 RARRES1 NLGN3 PTP4A3 SPNS3 RGS3 RUNX1 COMP GATA5 KCNA6 SLC25A47 PCNX4 TMEM233 BLMH PARVA CHRDL1 CSDE1 FHL3 AFAP1L1 PON2 ID2 AMD1 RAPGEF3 PER3 TNFAIP6 PTPN9 AMFR SLC47A2 CADM3 FGF12 SLC7A5 HHATL FAM117B PPP1R12B CD34 MECOM RHOBTB1 ERBB3 B3GALT1 DYSF CSRP3 TMOD1 CRYAB ADAMTS2 FOXS1 ASB18 PHLDB1 TF PLA2G4A JMJD6 KCNJ16 CSGALNACT2 MIGA2 RUNDC3B HEBP2 CERS4 MYLK2 COL25A1 EGLN3 PCDH18 GNG10 TLNRD1 STK10 PLCG1 DACT1 AS3MT MYOM3 ALKBH5 MCF2L MTHFD2 ATP13A5 DUSP26 SENP8 EPHA6 ITGA1 FBP2 SYNPO NHLRC1 CHRND CA12 KCTD12 LRRTM2 CLDN5 CLCN2 STX11 EHD4 GUCD1 PTBP1 SMYD1 NIPA1 GTF3C6 PLTP AK1 AEN XYLT1 PPP1CA MTNR1B SAR1B RYR3 GRAMD1B ZNF536 OLFML2A SLC47A1 ITPRID2 HSBP1L1 RIN3 ASB14 TMPRSS11F MXRA7 SLC16A3 TMEM120A EFNB2 SI CTSG MPZL1 TPM3 PSMD12 IGFBP7 LIMK1 MMP28 EZR PPP1R3A SIM2 ATP5IF1 CIDEC PROX1 ECH1 COLEC10 FURIN TOR2A ADAMTS1 ETF1 WBP1L PDGFC ANGPT4 NBL1 ACTN1 FAT1 ACTN4 ADCY7 USP24 ROBO1 PROCA1 GPRIN3 MYL6 SHISA5 PPP1R1A MID2 PKP2 GATM MSRB3 TM6SF1 PADI2 LINGO1 SDHAF1 PTPN4 FA2H TMEM82 HIVEP3 THY1 SLC25A43 FGF13 ACAT1 SLC13A4 MYLK LYSMD1 SOCS3 SLCO2A1 ORAI1 GPC2 USP2 NAB1 GFRA3 CRABP2 FKTN BCAT1 SPTBN1 TPRKB SYT7 SHISA2 ITGA2 ANGPTL2 TMEM9 CAPN2 DGKZ DYNC1I1 ARHGAP19 NRCAM HAPLN1 ZNF385C ADAM8 ST8SIA2 KIF5C RECK SLC25A22 NEK10 CPEB2 DNAJB4 TET2 NXNL1 RAPGEF5 AFF3 PCBP4 FILIP1L PSMA5 FSCN1 PKP1 SGCE TLE5 DEGS1 ARSB UGT8 CAVIN2 TBC1D14 DNASE2B ELOVL1 ARHGAP36 KLHDC4 PKIG ARL4A CCDC57 JAG1 EXPH5 ATP2C2 CELF2 RCAN1 PLPPR5 PRKCD PIPOX SRCIN1 CRIP1 BICD1 ANGPTL1 STRBP TMEM170B RFTN1 GPD1L MUSTN1 EPHA3 NUAK1 FLNA ZSWIM5 ITGB4 LIFR CYB5R3 COCH PGM1 ADTRP TRIM66 CAV2 CCDC3 LGALS3 KDR TP63 TNNT1 PDE4C PSMD2 PRRX2 KBTBD13 CLDN1 GNG2 CPN1 DECR1 SERTAD4 VCAM1 ADAMTS14 SMYD2 TWF2 SYNDIG1L TPI1 GLRX MXRA8 SLC25A34 TNFRSF1A RRAGD RAB19 GLDN IGSF9B ARX ERN1 TNFRSF19 RASAL2 GREM1 ABCG1 KCNH5 CALML4 EMP1 EMC6 NES TNNI2 SNX22 PRRX1 SALL1 CRYBG3 TBX4 SESN1 PITX1 FIGNL2 SMCR8 RAP1GAP2 DCAF6 SETD6 ITGB8 POLA1 HOXA7 EFEMP1 BHMT PDCD6IP FGF1 SYPL1 NR4A2 MKNK1 PGPEP1L EGR3 DKK3 TMCC3 LANCL3 ITGB1BP2 EGR1 RPIA RDH10 NR5A2 NEK9 SBK2 CDHR2 MGLL LOXL2 NRGN NRBF2 PNPLA4 HOXA5 PVALB PAQR9 CHRNA1 ELOVL5 SORL1 MYO1D NOX1 ABCB1 NTN1 CAVIN1 PLEKHA2 MEA1 EMX2 FOS FAT4 SHISAL1 HSF2 LRCH3 PDPR PPP2CA PRMT2IP HHIPL1 ARHGEF1 LMOD2 PRKAG2 PPP1R16B CACFD1 TFRC RBM20 SIK2 LRRC34 HECW2 ADAMTS3 PRDM11 MSTN HTRA3 SLC6A2 KLF6 STC1 RGS7BP ASPNAT CABLES1 MTSS1 PPARA DIP2B NAALAD2 PTMA MSX2 RET ACTA2 ABCF3 CYP4V2 COL12A1 MMP13 GAPDH TPM2 RNF150 FBLN7 CBARP KLHL22 PFN2 GABRB2 ITGA11 DIPK1B EPHX1 MFRP EPHB1 CSPG4 PICALM ASB10 RBPMS2 ASIC1 LAMB3 GAREM1 GPR157 ZP4 ECHS1 ARAP2 CD9 MEIS1 MLF1 DLG3 FADS1 RAB26 GAB3 DUSP7 COL27A1 MGAM TRAFD1 KCNE4 GGT1 TAGLN3 CRIP2 SLC49A3 MIPEP TJP2 PSMC6 UBE2E2 FOLH1 NTMT2 EDNRB CCSAP PRKG1 TFCP2L1 ZNF76 NR2F6 TMEM132C CYP4F11 ITPRIPL2 ACO1 RIPK1 NSMF KCTD20 ABAT ASPG RGS5 PARK7 KCNIP1 EPAS1 PIGR VIP FERMT2 OLFM2 TRPC6 AMOTL2 COL8A2 PERM1 GPM6A UBE4B CLSTN2 ITPR3 IQGAP2 GSG1 GPHN SGK1 VEGFD EMILIN2 PRICKLE4 MUC13 RTN4RL2 DYRK3 KRT14 ASPA VILL COLQ RHBDL3 PDHA1 PPP2R2B PLEKHS1 TMEM64 TLCD2 DENND2D CPT2 TACC1 CNN3 PACSIN2 KIF13B ATP13A2 EFR3B CNTN2 YWHAZ PSMD6 ACYP2 MYC KCNMB2 RSPO3 CXCR1 ACSF3 KLHDC8A RGS16 THAP7 SOX7 TBX1 PTPN22 KIAA0408 CYGB LOXL1 SLC25A39 PANX1 CCDC149 ARHGEF16 TMEM121 SORCS3 SDK2 CRLF1 LDHA TMEM204 LRP3 SNX21 RBMS1 NAMPT SCARF2 TNFAIP3 ACAD9 EPHA4 GSTA3 CR1L PLP1 MPC2 SLC35F3 GADL1 PALM2AKAP2 PBLD H2AZ1 CILP2 GLI1 VEGFA NELL2 TSHZ3 GLUL EPHA2 ADIPOQ SLC22A23 TOP1 DYNLL1 LPAR3 KXD1 NDE1 PTAFR KCNG1 MYL10 RETSAT PIANP SLC2A9 BARX2 TMEM182 SNCA SLC1A2 ACY1 TIPARP ITGAD FSD2 ARIH2 SLC19A2 CD320 MBOAT2 SH3BGRL3 PAPSS1 PTPRF CDCA4 SYT16 SHROOM3 PSMD1 PTN RALY UNC119B MICAL2 ITFG2 RNF152 PXDC1 IL31RA SYT17 MRPS6 ST8SIA4 FGB RFX2 CCDC124 FAAH SCRG1 SLC35A3 CTNNA1 ITFG1 NAXD MTMR9 ALKBH4 VRK1 RBP7 FAM114A2 CACNB2 GRAMD2A TMEM203 SFRP1 CMIP CYTH4 ROCK1 EDA2R GPR137C TTI1 WHAMM PRR33 THBD GMEB2 AKR1D1 GAS2L1 PITX2 MCTP2 PLCD1 SFMBT1 SOX18 CD48 ATG16L1 XIRP1 PSPH GLIPR2 MAGI2 RNF2 CA4 PHLDB2 EMSY PIP4K2A EVA1C DDAH1 ANGPTL5 SLC37A4 L3MBTL4 CHRDL2 MRPL34 RAB17 ACAN JMJD4 SLC12A5 GPR162 GFRA4 PCBP2 PRKAA2 NDNF SPRY3 FGD5 COL4A5 OARD1 SYT14 CAMK2B SSTR2 PHKG1 CENPV COXFA4L3 BRD2 GBP1 CLIC4 CDC42EP1 FAAP100 SLC35F4 TNFRSF1B SMAD6 TNNT2 EBF3 COX6A1 WFS1 TUBA1A APCDD1L STRIP2 EYA4 SNX16 FOXK1 CDKN1A ADSL CHST11 STARD13 PDLIM1 C7 ISLR2 TMEM45A MAML3 MAPK6 CHODL LOXL4 TP53BP2 ZBTB21 RRAGC CSRNP1 LEKR1 GDF6 RGN DUSP1 GPR161 ZNF414 SATB1 EPHA10 PRRG3 SHE GDNF ACER3 NEDD4L NPAS2 CALD1 SPECC1 AHR PPP3CA XPR1 NPTX2 CAMKK2 SUV39H1 ADGRG1 S100A11 NTN4 NIPA2 RASGEF1A AMPD1 LAPTM5 DCLRE1B BAIAP2 FASTK SIMC1 SHROOM2 SLC18A2 TRIM45 DPH5 P2RY2 CLMN HRH1 DMGDH ST6GALNAC4 CCN2 GSTT1 SAPCD2 PTPRU RHOQ ANXA2 F9 SRSF5 TMEM178B IGFN1 PLCB2 DEXI KCNMA1 ARHGEF28 PTPN12 CCNG1 NKAIN4 FBLN1 MAP2K3 DEPTOR HOXA13 GEMIN8 BICD2 GCNT4 TBC1D24 TCAP CLCNKB CAV1 PLEKHG5 SRL GRIN3A SCD STYK1 ABHD18 DPP10 LIMD1 SCNN1G SPRY4 HEBP1 ANXA1 PTPN3 SCN3B CD8A METTL21A THBS2 SNAI1 GAS6 DIO2 ATRAID PFKFB4 IGF2BP1 FMNL2 PKD1 TMEM43 PCP4 HSPB1 PLAAT1 DSTN SLC38A2 PITX3 CX3CL1 ELOVL7 SERTAD2 RDH14 MSN FOXP1 ARHGAP45 PGAM1 PHACTR4 SORBS1 SLC22A5 MTMR7 PSMC5 OSBP2 SLC25A26 INPP5J NIBAN1 CAMK1D SCN5A GLDC CAPN3 CD80 RCSD1 BBS5 ASB4 TRIM47 PSMB3 PSMC1 DPYSL3 ACSL1 CCDC177 HTATIP2 NFATC2 SPATA18 FOSL2 ADAMTS9 FKBP5 RRAS2 MYL2 AQP1 CIB2 ESAM ADAMTS8 DCXR LDB2 PRKAG3 RANBP3L ANKRD2 DGKI TACR2 SLC49A4 VAPB DAB2IP DLGAP4 MKX PLS3 PAWR MIDN UFD1 RYK CD99 GPR37L1 P3H3 AGBL5 FNBP4 ZNF385B EGFLAM LRRN4 DCLK3 PLCB4 TMSB4X ITGB3 SIX2 PHACTR1 TMEM192 PDK1 FGFRL1 ESM1 HIF1A PLA2G4F WEE1 TMEM200B DDR2 TAF11 VCP MAPKAPK3 CCNI MBNL1 RND1 GEMIN2 GFPT2 CMTM7 GLI2 LAMP5 EIF4G2 FLT1 HOXC8 NR4A3 DOHH KCNF1 RP1 UNC119 SLC6A7 HPCAL1 ARHGDIG NFKBIZ TRIM71 NEXMIF FABP3 DNAAF10 TLL1 TMEM123 TCF15 DRC7 CCR4 FZD4 NRSN1 ASB1 RRS1 CR1 MYCT1 MAP3K13 RHOBTB3 ACCSL SLC16A7 DHPS DYM CDR2 CYP39A1 APLNR SFRP5 BTG1 SLC2A8 ZC3H12B HOMER3 RHOB PTCHD1 ITGB1 AMMECR1L COL16A1 ADAMTS20 RTKN GCH1 LOXL3 MBOAT1 PITPNC1 POPDC3 ZIC4 CRISPLD2 RASL10B STAC RGS1 ZBTB7C CYP27A1 GGCT DIPK1A CTTNBP2NL FKBP9 UMODL1 FBXO30 CDKL2 SPON2 PTCH2 SMG5 STAT5B PSMD3 MYOZ1 RHOV HGF C12orf75 FABP5 CORO6 MAFF FMOD TSPO2 ELMO2 PLPP7 DCAF11 POU6F2 RNF207 TUB KCNG4 INPP4A
